Source: Rummagene, which extracts columns of genes from supplementary tables. Genes are given as human symbols even where the study used another organism, and not in the table's order.

Genes (11): BAD, BAK1, BAX, BIRC2, BIRC3, CFLAR, FADD, MCL1, PRKCE, TCEAL1, XIAP
Column: cddis2017461x1.docx-0-Gene
Caption: Click here for additional data file

Paper: PMC5680583
